Paper: PMC4594745
Gene lists read by software from the paper's tables and supplementary files (Rummagene). Names were converted to human gene symbols, whatever the organism studied; row order is not kept.

Column: 12864_2015_Article_1966.nxml--Upstream_regulator
Caption: is mainly pennaceous while the barbs of the proximal end become plumulaceous (Additional file **1**)  Predicted upstream regulators from IPABMP2E2F1let-7RB1SP1CALRHGFRELAELF3CREB1PPARGPRKCATGFB1NFKB1ACTG1HNRNPA2B1HDAC6CD9NCOR1TRIM16GLI1PRKCIEEDCD44RFXAPPTGER4HAS2DUSP1MECP2DNMT3ASPHK1CTSBTP63TUBB3EZH2MMP2JAK2F2SIN3ABAG3PRKD1PRC1RCOR1RFX5IL1BNR3C1ZNF148NEUROD1EGR1MAPK7ATF2IFNG
Genes (51): ACTG1 ATF2 BAG3 BMP2 CALR CD44 CD9 CREB1 CTSB DNMT3A DUSP1 E2F1 EED EGR1 ELF3 EZH2 F2 GLI1 HAS2 HDAC6 HGF HNRNPA2B1 IFNG IL1B JAK2 MAPK7 MECP2 MMP2 NCOR1 NEUROD1 NFKB1 NR3C1 PPARG PRC1 PRKCA PRKCI PRKD1 PTGER4 RB1 RCOR1 RELA RFX5 RFXAP SIN3A SP1 SPHK1 TGFB1 TP63 TRIM16 TUBB3 ZNF148

Column: 12864_2015_1966_MOESM3_ESM.xlsx-工作表1-Gene_Name
Genes (10): CCN2 FN1 ITGA6 KIFC3 KIT LAMA3 SPARC TBP TNNC1 TUBB3
